Paper: PMC10010571
Gene lists read by software from the paper's tables and supplementary files (Rummagene). Names were converted to human gene symbols, whatever the organism studied; row order is not kept.

Column: DataSheet1.xlsx-Table_S1-HT
Caption: Click here for additional data file
Genes (15): BAG6, C2, C3, C4A, C5, C6, C6orf47, C7, CLIC1, F2, F3, GPANK1, MSH5, PRB3, SLC25A18
